Paper: PMC4580625 (part 3 of 22)
Source: Rummagene, which extracts columns of genes from supplementary tables. Genes are given as human symbols even where the study used another organism, and not in the table's order.

Column: pone.0138726.s006.xlsx-Immune_molecular_modules-BMP1_mod
Genes (99): ARHGAP10 FYN RDH10 CDK9 TSPAN17 TIPARP TRIM3 HIVEP3 USP31 COPS8 DDOST NUDT19 BPNT2 AGPS PLXND1 DPP9 CLIP4 NSMF GCLC ADCY9 RALGDS SLC35B1 BHLHE40 LUZP1 CD99 PDIA3 PTPN9 ZPR1 CALR ADHFE1 RABL6 PCCA SSBP4 WASL YWHAQ MYO1G KIF13B SELENOS VPS11 RCN1 HYOU1 ATP2A2 SMIM13 YARS1 SLC2A13 FLNA GPS1 ARHGAP21 PHPT1 CALU TMEM94 RAI1 XPNPEP1 PLAAT3 CHN2 FNIP2 LTB4R2 BMP1 SPCS3 CCNH CAPN2 SPNS1 PDE4A ARMC5 DNAJB11 TAF1B WIZ GANAB NOP9 SFXN3 GALNT11 PIK3R2 ABL1 MAN2C1 TMEM39A DPY19L1 PI4K2A NCR3LG1 EXT2 PRNP IL10RA MRPS22 CCDC43 SUSD1 PIGT ATRN RUSC1 KLHL17 ZNF598 AGPAT4 CACNB1 ABHD12 HSPA9 KCNAB2 PLCB1 IFFO2 CD244 SLC26A6 RTL6

Column: pone.0138726.s006.xlsx-Immune_molecular_modules-BMP6_mod
Genes (95): MANBAL YIPF4 BMP6 NUDT5 ALOX12 ALDH9A1 CHRNA10 KLHL21 VBP1 MAX CDC42EP2 MFAP1 PIAS4 GABARAPL2 SLC25A37 YY1AP1 PHOSPHO1 PINK1 CCDC28A MFAP3L ZER1 AGPAT1 PRUNE1 DAXX BORCS6 GNAS H2BC11 ZFAT RILP ATP6V1B2 TTC1 PHF23 PDCD10 YPEL3 TSG101 LRIF1 PPM1A TIGD3 RER1 ARMC7 KRCC1 TST HSPA1L MPZL3 MED11 TIPE2 TMEM216 ZFTRAF1 TUSC2 BTBD10 C6orf47 ACOT13 MTURN S1PR4 MTG2 CERS5 EGLN2 PELO LY75 RRAGA CDIPT IP6K1 FRMD8 ZFAND6 FXR2 GSKIP RNF167 SCN1B TBL1X TAGLN2 RNF34 SELP MKRN1 ANAPC13 SOWAHD TXNDC9 TBL1XR1 MED18 ADIPOR1 SH3BP5L BANP C14orf119 HNRNPF CDC34 FKBP8 FADD CPT2 TANGO2 SPOP SAFB RAB22A R3HDM4 GTF2E1 SNAI3 CYP4F12

Column: pone.0138726.s006.xlsx-Immune_molecular_modules-BMP8B_mod
Genes (97): SLC39A10 NUP42 ABHD15 ZFTA ELOA LTV1 SCAF4 SLC25A35 TP53I13 WWOX POMT2 ACSS1 PIGO AIFM2 USP40 MAP4K5 KDM2B FOXP4 ITGB3BP CA13 ZKSCAN2 MED24 TTC5 ZNF235 TRAM2 TULP3 AP4B1 SREBF2 SLC4A8 ZNF34 KDM4C CNTROB BLM TTC13 NIPAL2 SAAL1 ANGPTL6 B4GALT7 ZFP69 USP24 SIMC1 RAB2B ZMIZ2 SPATS2 GSAP BMP8B CTPS2 SCRIB NAA40 DAAM1 WDR83 RAD17 UPF3B SLC24A1 CREB3L4 FAAP100 IFT27 EXOSC10 ZNF195 FBXW8 DEPDC5 CLASP2 DCAF13 INTS7 SLC25A42 SUGP2 GATAD1 PSEN2 DOP1A TRMT44 CHD1L SLC17A9 PIGW USP28 RBBP7 ZBTB39 SS18 TCERG1 IFT172 CDC16 CPAP TTC31 HDAC6 TESK1 MAPK12 SMARCD1 TONSL UCKL1 ATAT1 TIMCC TTC21B CDYL ZDHHC14 NUP107 ZNF45 MEGF8 WDSUB1

Column: pone.0138726.s006.xlsx-Immune_molecular_modules-BOK_mod
Genes (96): AJM1 LDB2 USP43 NPC1 C1orf21 TTC38 PRF1 GNLY ADGRB2 CHST12 ARVCF POFUT4 SH2D1B RMDN3 CEP78 ST8SIA6 ADAMTS1 MVD TOGARAM2 NCAM1 PAFAH2 PHLDB2 CD247 SGSM1 GK5 DLG5 FEZ1 FAT4 CLIC3 MLC1 LRRC43 KCTD10 ARK2C HAVCR1 MATK RHOBTB3 AKAP5 LLGL2 PCDH1 BNC2 PTGDR YPEL1 HES6 CAPN15 ERBB2 ADAMTS10 CAPN5 ADGRG5 CDHR1 SLFN13 TSPOAP1 TRPV3 KLRF1 COLQ PDZD4 IL2RB CD160 KLRD1 ADGRG1 SH2D2A SPON2 C1orf174 OSBPL5 NMUR1 ZBTB16 NCALD SSX2IP DTHD1 TBC1D31 BOK GZMB KIR3DL1 RASSF1 CHST2 NCR1 TFDP2 RAB27B B4GALT6 VANGL1 PPM1L MIB2 ABHD17A RTKN LIM2 MMP23B S1PR5 AKR1C3 PDGFD GNPTAB MYBL1 ELOVL6 CARMIL3 AUTS2 TBX21 CEP126 GFOD1

Column: pone.0138726.s006.xlsx-Immune_molecular_modules-C19orf10_mod
Genes (100): SSR3 TXNL4A PEDS1 NDUFA12 MPND COMT GLUD1 COPS6 VAMP8 ATP1B3 PTRHD1 DDOST ATP5MC3 SLC25A5 AAMP ATP5F1C ETFA HIGD2A NAA20 GTF3C6 SNAPC2 NDUFS7 TIMM13 OSTC ACAA2 NDUFAB1 HSD17B10 ATP5MC2 PSMB2 VDAC1 SNRPC SPAG7 FNDC10 P4HB IFI27L2 CRYL1 PLD3 MDH2 MIF4GD TMEM147 PDHB ETHE1 COPZ1 SERPINB6 PLOD3 G6PC3 TXN2 EIF3I PSMC3 RPN2 SLC66A3 DDX49 DHRS4 FKBP2 PCBD1 SCP2 CCDC124 CAPNS1 TXNRD2 EMC10 COX5A ECHS1 POLR2L MGST3 DOK2 POLE4 PUF60 CTNNBL1 MTCH2 NDUFA6 CYC1 COMMD9 DDRGK1 TPGS1 CCT6A NDUFS6 PSMD8 UQCRFS1 PRDX4 PEPD MYDGF RNF7 ECH1 DHRS4L2 RTL8C COMMD1 ZNF511 PRDX1 MRPL23 ATP5F1B DMAC2 PSMB6 PPIB PTPA GSTP1 GMDS AKR7A2 CENPB ABHD12 NDUFS4

Column: pone.0138726.s006.xlsx-Immune_molecular_modules-C3_mod
Genes (99): ADAMTSL4 CYRIA SAMHD1 C4orf33 EVI5 MACROH2A1 LACTB ASAH1 MAPKAPK3 PRKAG2 SRGAP2 CTSZ CCDC170 MICU1 AKIRIN2 CASP1 LMO2 ZDHHC7 SH2B3 CSTA COQ2 LOXL3 AZI2 CTNNA1 SLC49A3 LTBR C3 CUEDC1 STX11 LGALS9 SLC6A12 SSR1 RIPK2 PLEKHO1 VAMP3 NUDT16 CIMAP1B MTMR14 BATF3 ARSB MGAT1 CTSS PTP4A2 SPECC1 KDM1B TPCN2 ANXA5 KIAA0513 ATG7 NEU1 HM13 TNFRSF10B ABCD1 CD302 DAPK1 TCF7L2 NPC2 MID1IP1 PLXDC2 TNFSF13 DENND1A HSBP1 FEZ2 SCARB2 DMXL2 SCO2 WARS1 PSAP GORASP1 CDC42EP4 FGL2 PSRC1 ERP44 FMNL2 NKIRAS2 DLEU7 RIN2 HEBP1 HPSE DGKG AOAH CLEC1A IRF5 CD300LF PSMA4 CALCOCO2 UNC93B1 CALM2 TYMP PLEKHB2 MR1 ZCCHC24 STX12 CFP SRGAP2B BNIP3L SMS FGD4 TFEC

Column: pone.0138726.s006.xlsx-Immune_molecular_modules-C5_mod
Genes (99): PHKB RNF41 ARHGAP17 TMEM62 GCNT2 APPL1 HLA-DRA SCIMP USP6NL ARHGAP24 HERPUD1 IRF5 CIITA CLIC4 DRAM2 TMEM268 FIG4 HLA-DPA1 TEP1 METTL25B AMFR ZNG1B MAP3K1 RHBDF2 POU2F2 SIDT2 OPN3 PIP5K1B GORASP1 DCLRE1C TNS3 IRF8 SNX2 RUBCN CD83 EAF2 PTPRO FMO5 VRK2 BMF KMO SCARB1 RIC1 KCNC3 TAGLN DNAJC10 RAB3GAP1 ZNG1E CCNYL1 HLA-DMB QTRT2 UVRAG CACFD1 ASPHD2 HLA-DMA CLCN7 EPB41L2 TTC7A SMIM14 PRKCE TRIO ZFYVE26 METTL21A FAM135A CLCN6 TBC1D9 MEF2C HDAC9 C5 EDEM1 CD74 MIS18BP1 GABBR1 CDC42BPB FGD2 MOB3B SLC37A1 NCOA3 SESTD1 PTK2 TTC21A TMEM131 BRCA2 GRK3 AANAT VAV2 ZNF532 MMP17 TRAK1 MTCL2 BTK RFX5 SLC23A2 RB1 GANC ZNG1A TMEM38A APOBEC3F TFEC

Column: pone.0138726.s006.xlsx-Immune_molecular_modules-CAMP_mod
Genes (96): SLPI CHRNA10 ITM2B NDEL1 ZMAT2 UBALD2 JPT1 RNASE3 KRT23 SUPT4H1 IFITM2 R3HDM4 GABARAPL2 PITPNA ANP32A STARD10 EPOR DNTTIP1 TSC22D4 PGLYRP1 NOP10 LAMTOR4 ZNF586 ABCA13 NCF4 RAB21 MTHFS MYL12B TNNI2 H2AC6 ANXA11 LY96 NINJ1 UBE2M TPRG1L AURKAIP1 DHRS12 CEACAM8 UBE2B TCN1 LTF YPEL3 CDKN2D YIPF3 MLF2 CEACAM6 INAFM1 CRISP3 REM2 H2AZ1 CHMP2A BPI TZMP1 ZFAND6 LITAF PRRT4 TUBA4A CMTM2 CAMP CHIT1 TAGLN2 TSEN34 WBP2 MED11 OSBPL2 RTF2 AZU1 COP1 SDF2 DEFA4 DEDD2 GNB2 PRR13 TAF12 TMEM71 RGS19 GPSM3 PSENEN ANAPC13 TXN CCNDBP1 GRK6 FPR1 IFNGR1 CEACAM3 FKBPL XKR8 SDCBP LAMTOR3 CHI3L1 FRAT2 TSG101 LXN DEFA3 ROPN1L CDC123

Column: pone.0138726.s006.xlsx-Immune_molecular_modules-CAT_mod
Genes (99): DOK3 IMPDH1 CSF2RA SLC9D1 MPP1 FLII GBE1 RTN4 FAR1 TMEM33 PSEN1 CLTC TM9SF2 MYBPC3 LPCAT3 MLLT1 CRISPLD2 RAB31 KLHL12 CTSC CR1 CAB39 SIGLEC9 ZNF467 CAP1 TLR5 SLC8A1 HYAL2 KREMEN1 ZDHHC3 BCL6 CCDC47 CAMKK2 RAB27A CLEC4D ACTR2 WBP1L TRIM8 PGD CAT MKNK1 XRN2 SEPHS2 PTTG1IP IMPA2 RAD23B FHIP1B FLOT2 ANO10 STK3 PNPLA1 SPTLC1 NLRP12 PYGL SLC49A4 KCTD21 PRKCD VNN1 PGS1 ATP6V1C1 PTPRJ VAPA JKAMP PSTPIP2 GSK3A ALOX5 OPRL1 DNAH17 ANPEP SLC12A9 TIMP2 RAB10 PGM2 HRH2 ZMPSTE24 ADGRE2 SEMA4A SH3GLB1 ARL11 LILRA6 SHKBP1 DYSF SIRPD CAPZB HCK DSC2 KLHL2 MGAM TLR8 KIF1B SIRPA TGFA TMEM165 F5 ZNF106 MAPK14 MPZ TMBIM6 IL10RB

Column: pone.0138726.s006.xlsx-Immune_molecular_modules-CCL2_mod
Genes (98): NRARP SPHK1 STX1A ATP1B1 HMGA1 CCRL2 FOSL1 PI4K2A TUBA1C HES1 COXFA4L3 RIN2 SDC4 EPHB2 RAP2B CTSL GMEB1 NAAA CYB5D1 INO80C MFSD2A IFITM10 MMP19 C2 TNFRSF12A MEX3B SERPINB2 CDCA4 ADRA2B SLC16A6 HIC1 MAPK6 GAS2L3 RRAD NRROS TPM4 CCL2 RAB20 SNAI1 EGR2 CDKN1A EMP3 SERTAD1 PHLDA2 ABHD16B RGL1 TMED5 SPRY2 RUFY4 NRIP1 CXCL2 EREG EHD4 AVPI1 GPR183 ZBTB7A IRAK2 KLF10 PTX3 RNF152 NAB2 INSIG1 TCN2 CXCL3 IFI30 ARF6 LGALS3 NRIP3 TLNRD1 BLVRA TICAM1 SLC3A2 DDIT3 ASTL ZBTB43 MAFB WARS1 CD300E ATF5 F3 EMP1 IL4I1 IRF2BP2 MN1 TRMT6 HBEGF LAMB3 PHACTR1 TUBB6 SRC PPIF CCL7 RASGEF1B PHLDA1 LHFPL2 TOMM40L PLAA SIGLEC1

Column: pone.0138726.s006.xlsx-Immune_molecular_modules-CCL20_mod
Genes (92): EOLA1 RSL24D1 ETV3 EMD GZMK ZFP36L2 CCNH DAB2IP GFPT2 H1-10 SPRY1 PLEKHA7 DCTN6 IL4I1 ZC3H12A ME1 NOCT CD8A SCGB3A1 JUN MTFP1 IER5 KIF5C NR4A3 ANXA2R CAMK2N1 REG4 EIF2A RGCC FLT4 DKK3 TGIF1 TNFAIP3 NR1D1 PTGER4 MVB12B NELL2 FOXJ1 LYAR CD8B NSMCE3 PER1 NXT1 SRSF2 RGS1 TOB1 CD248 DUSP2 FXR1 LTK G3BP2 COL5A1 CYCS LTA SMAD7 TNF CCL20 RPS28 LYPD3 TNFSF9 IL23A ADAM12 TSPYL2 SEC14L2 CDK18 IFFO2 STXBP1 ZNF331 NBL1 IL17RE DUSP8 DGCR6 SPON1 KLRK1 CRTAM BHLHE40 BRSK1 NR4A2 DNAJB1 TSPAN15 LSR SBDS RGS16 IRF2BP2 SRSF3 PASK SLC4A10 LMNA ABTB3 SLC7A5 CRY2 ROBO1

Column: pone.0138726.s006.xlsx-Immune_molecular_modules-CCL28_mod
Genes (99): TEX10 SETD4 BRIX1 DDX20 CEP95 MIS12 SMARCD1 KIAA1328 MTERF1 METTL17 USP11 NSMCE4A CAPRIN2 TUT4 ZCCHC4 COQ10A CREBZF PPP3CC CHIC1 ZNF567 METTL3 TMEM161B HMGN1 ZNF525 COIL SLC41A1 TTC14 ZNF789 FBXO44 ETAA1 GNPDA2 ZNF548 ZSCAN12 ATAD3B CHTF18 ZNF529 PIGH CYP2R1 AP4B1 MDC1 RABL2B CARD11 DDHD2 DENND11 RINT1 CCL28 ZNF461 RPUSD4 DMTF1 SIDT1 ZNF354C FAM133B RTTN DMAP1 NAA40 CSNK1E C5orf24 ZNF829 TGFB3 EIF4A2 EXOG RBBP7 MCPH1 RUFY2 SLC5A6 MSTO1 ZNF251 PMS1 SAAL1 KPNA5 EXOSC2 ZNF527 UTP15 TP53I13 SLC25A38 ZRANB2 MAP9 ZNF75A SLC25A42 TARDBP PRP4K PRPF39 NGDN CCDC120 ZNF549 ABCD4 GPAM ZNF256 OFD1 CASD1 SUPV3L1 CCDC14 ZNF76 SLC25A45 RCN2 HNRNPA1L2 ATXN7L3B SLC39A10 RBM48

Column: pone.0138726.s006.xlsx-Immune_molecular_modules-CCL3_mod
Genes (95): OTUD1 RAP2B SAT2 CD68 OAF CPNE8 SLC3A2 MPEG1 KLF4 CD300E MAFB CES1 EAF1 ADA2 KLF10 LRRC59 ATF3 RUSC2 ZNF385A UBXN11 MAPK7 BLVRA SGK1 S1PR3 CD300C RNF217 TTYH3 TMTC2 SELENOS PHLDA2 CTIF CD86 ID2 FUT4 ZFAND5 ATP1B3 CHN2 ZEB2 ADGRA2 RASSF4 SRD5A1 NAGA WDR45B PTX3 TICAM1 THAP2 ADAM15 ENY2 ARHGEF10L KCNMB1 ADAP2 SOCS6 FGD6 EIF4A1 PLA2G7 NHSL1 FCN1 NFKBIZ RPS6KA4 RNH1 NIPSNAP2 DUSP6 NID1 ARHGDIA SLC35B2 PLXNB2 CCL3 MAFG IL1B FADS1 FXYD6 SLC7A7 NFKBIE LDLRAD3 CNTLN ANXA1 MITF MTMR11 IDH3G ZNF703 RIPK2 MFSD2A IL17RC PEA15 PRLR TOMM40L AIFM3 TPMT LILRB4 IQSEC2 NLRP3 CPVL NOTCH4 UGGT2 FUCA2

Column: pone.0138726.s006.xlsx-Immune_molecular_modules-CCL3L1_mod
Genes (97): KLHL15 CCL4L2 SRF ARSB TNFSF13 IRGQ MPEG1 SGK1 CCR1 NPC2 SLC7A7 VEGFA TRIB1 PIM3 BTBD19 RIN2 PLAU DUSP6 TICAM1 STX11 NFKBIE NHSL1 ZFAND5 NR4A1 TOMM40L RUFY4 B3GNT5 EGR1 WARS1 DENND1A ATP6V0C EIF4H CCL3 KCNMB1 TFEC TMED5 ZNF697 CD68 PPIF SCO2 ETF1 PLEK TSC22D2 COXFA4L3 IL1B CIMAP1B RHEB EAF1 AKIRIN2 LAPTM4A TENT5A PTP4A2 SCARB2 EGR3 CSRNP1 CBX6 PTX3 NID1 HPSE EGR2 PRLR RIPK2 CNTLN TMEM170B JAG1 DYNLT4 NLRP3 ATF3 AZI2 ARHGDIA PFKFB3 PLAUR C4orf33 STX12 ANXA5 CCRL2 FCAR TCF7L2 ICAM1 CCL3L1 ABCD1 FUT4 S1PR3 CD300E FCN1 HIF1A FOSL1 NKIRAS2 ARL8B PTPRE EHD4 GTF2F1 PSAP NFKBIZ TPM4 KLF10 C17orf107

Column: pone.0138726.s006.xlsx-Immune_molecular_modules-CCL3L3_mod
Genes (97): SNAPC1 TXNDC11 DDIT3 ARHGDIA LAMB3 RBM7 LAPTM4A RIPK2 CCL3 IFI30 EHD4 CHMP2B MAP3K13 CCL3L3 GPNMB SNIP1 PPIF EPHB2 RNF138 OLR1 PLEK TOMM40L PTP4A2 RNASE3 CCL3L1 PNPLA8 PFKFB3 PIM3 HES4 GADD45B CCR1 CXCL16 FRMD4B ELL2 ANXA5 NFKBIZ SRA1 MAPRE1 SLC16A6 CLN3 LACTB PLAU RHEB RAB20 HLA-G SAMSN1 VPS26A ELOC TPM4 CHMP4B FOSL1 CDADC1 MCOLN1 OCLN METRNL MARCKS TNNI2 HIF1A PLAUR NR1H2 RIN2 SLC66A2 PLK3 RILPL2 CARD19 ATF3 TNF ICAM1 C17orf107 CXCL2 APOBEC3B TICAM1 PLAA HFE SYAP1 MAGOH NR4A1 COXFA4L3 CCL4L2 RELB RAB1A STX12 MAD2L1BP ARF4 IER3 S1PR3 C4orf33 C3AR1 RBM44 ETS2 SCO2 ETF1 PIWIL4 CHD1 IVNS1ABP SPATA2L CCRL2

Column: pone.0138726.s006.xlsx-Immune_molecular_modules-CCL4_mod
Genes (94): CHST12 CCNA1 CCL4 XCL1 FASLG MVD KIR2DS4 CD247 IFNG HSPA5 CMC1 GNGT2 KIR2DL3 CD160 RMDN3 FEZ1 PRSS23 CD7 TOGARAM2 SH2D1B PPP2R2B SLAMF7 SIRT2 GZMM MLC1 RHOC SLC35B1 CERCAM RUNX3 HOPX CTSW AKR1C3 MAFF B3GNT7 NCALD KIR2DL1 RHEBL1 SYNGR1 GZMB DERL1 LIM2 CREM C12orf75 TENT4B SPON2 TNFRSF18 MATK ARPC5L YES1 KCTD10 GTF3C1 MMP23B PYHIN1 SH2D2A PAFAH2 GMNN ABHD17A PDE6G MAPRE2 TBX21 ZC3H12A HES6 C1orf174 ATG4D SLA2 SSX2IP EBP DCTN3 NKG7 KLRD1 RAMP1 DUSP10 KLRC1 POLR2K KLRF1 S1PR5 UAP1 XCL2 LLGL2 KCTD9 KIR3DL2 PRF1 DSTN GZMA CLIC3 SDF2L1 FGFBP2 CRELD2 CD244 TTC38 C1orf21 TERF1 GNLY LGALS9B

Column: pone.0138726.s006.xlsx-Immune_molecular_modules-CCL4L2_mod
Genes (96): B3GNT5 DRAP1 RSAD2 DZIP1L TRIM26 TAGAP PPP1R10 OASL EGR3 CCR1 NFIL3 C17orf107 LAMP3 TGFB1 ITPRIP PMAIP1 NFE2L2 IRF7 MAP3K13 SAT1 SERPING1 CCL3L1 GADD45B CHSY1 HES4 RSPH9 ZNF684 NAPA MX2 TPM4 AGRN FFAR2 CHD1 ADORA2A TMEM123 TUBA1A GPR65 IFI6 GNAI3 IVNS1ABP MAD2L1BP HNRNPLL PLAUR CSRNP1 ISG15 ZNF222 JMJD6 IFIT1 CDADC1 RAB8A IFIT2 DCUN1D3 ELF1 DOCK4 UBE2L6 MAPKAPK2 SASH3 IFIT3 UBE2S CPEB2 PLEK H3-3B DNAJA1 STX11 PTGS2 SYAP1 IFITM1 SERPINB9 NUB1 SPATA2L TSC22D2 PTP4A1 RAB1A SNX32 NCOA7 TNFSF13B SRGN ETF1 FHL3 ARF4 ISG20 ICAM1 LMNB1 CCDC146 BCL2A1 CCL4L2 KCNK7 IL1RN OPA3 RILPL2 CCDC71L CASP5 ABTB2 BNIP3L GLUL ACOT9

Column: pone.0138726.s006.xlsx-Immune_molecular_modules-CCL5_mod
Genes (96): ITPRIPL1 ABHD17A JAKMIP2 C19orf12 STYK1 GZMH PTCH1 PIP4K2A IL12RB1 CCL5 MRPL10 CACNA2D2 HENMT1 TOX SH2D1A TSEN54 GZMA C12orf75 PRR5L MATK HEATR9 BFSP1 GLB1L2 PAXX COL6A2 GFI1 MYO6 NKG7 TFR2 SH2D2A ARHGAP10 METRN FKBP11 KLRG1 GTF3C1 STAT4 OSBPL7 SAMD3 RUNX3 SYTL2 F2R PLEKHF1 STK39 NCALD TTC16 JAKMIP1 ARPC5L SCD5 GALNT11 LYAR SBK1 SLC4A4 ENPP5 PTPN4 PAFAH2 TGFBR3 RGS9 TTC22 UAP1 DLG3 SOX13 GIPR GZMM RASAL3 RASSF1 MXRA7 SUN2 CTSW SSBP3 FCRL6 CHST12 LLGL2 ADA EVA1C PRR5 EOMES TBX21 KIF21A APOBEC3H AGAP1 KIAA1671 ATP1A3 SYT11 ZNF184 PPP2R2B SLA2 PYHIN1 C1orf21 EIF5A2 MYBL1 SMAD7 NPC1 FGFBP2 CMC1 PRKCH SLAMF7

Column: pone.0138726.s006.xlsx-Immune_molecular_modules-CCL7_mod
Genes (99): LAMB3 CTSL SERTAD1 HMGA1 PLIN2 MAPK6 CCL7 MMP19 CDCA4 CXCL2 HIC1 ZBTB43 EHD4 INSIG1 SPRY2 ATP1B1 RNF152 TOMM40L SLC16A6 IRF2BP2 TLNRD1 EMP3 NAAA CYB5D1 MFSD2A TCN2 PHLDA1 SPHK1 ABHD16B LGALS3 GPR35 MN1 TMED5 TPRA1 GMEB1 ARF6 STX1A ATF5 LHFPL2 CD300E BCL7B FRG1 NRROS SDC4 PHLDA2 CDKN1A HBEGF TUBB6 SRC INO80C TMEM9B CXCL3 SUB1 CRTAM RAB20 RAP2B NMD3 CCRL2 KLF10 EREG GPR183 TRMT6 MAFB PI4K2A NRIP3 SLC3A2 IFI30 RASGEF1B TNFRSF12A FOSL1 ADRA2B SNAPC2 PTX3 SNAI1 NAB2 METRNL SERPINB2 HES1 SYN2 IFITM10 ASTL THBS1 CST3 PPIF EMP1 IRAK2 TICAM1 ATP6V1F MB21D2 CCL2 NRARP GAS2L3 AVPI1 ANKRD9 RRAD RGL1 F3 COXFA4L3 DDIT3

Column: pone.0138726.s006.xlsx-Immune_molecular_modules-CD320_mod
Genes (97): BUB3 ZMYND11 FBXW4 UNG ITGB7 B4GALT3 EVL LCK ERG28 KIFAP3 PRKCQ RRP8 GDF11 PRKACB CNPY4 TECR GZMM GIPC1 DRC2 HARS1 COPS7B CCND2 EBP SLC2A4RG TMEM106C SLA2 AGFG2 WDR54 ADA TLE5 MCM6 OPTN WDR76 TSEN54 CROT ABHD14A ANKRD39 RASAL3 ABCA3 CCDC92 PAXX POLR3GL SPOUT1 ACOT7 C3orf18 C12orf75 PRKCH SUV39H1 SH2D1A AK1 PCYT2 MAGEE1 RNF126 POGLUT3 MAGED1 STAT4 PHAX PJA1 TSEN15 HIRIP3 DLG3 STK39 EVA1C DENND2D ASTE1 PRR5 FAHD2B ZNF428 CHPF ST6GALNAC6 BTBD6 SIGIRR KIF22 RPUSD2 SLC25A15 CD320 USP20 SLC25A38 CDC25B SMYD3 CD2 C19orf12 BIN1 FBXO31 SKAP1 RNF43 ATP1A3 CD96 MEI1 EIF5A2 MSANTD3 TIMM22 METRN TRIM32 LTBP4 PCBP4 TMIGD2

Column: pone.0138726.s006.xlsx-Immune_molecular_modules-CD40LG_mod
Genes (82): FBXL16 SUSD4 NOS3 TESPA1 EPPK1 PI16 HABP4 FAAH2 SLC22A23 CD28 IFT38 NOSIP TLE2 TCEA3 FBXL8 WNT7A LDHB AQP3 CD27 MAL HLF PTPN13 UBASH3A MORC4 GRPEL2 SIRPG INPP4B CD40LG SUSD3 HAPLN3 FBLN7 ICOS FOXP3 FAM171A1 FHIT HKDC1 TSPAN18 BAG3 MAN1C1 CD5 SARDH TNFRSF25 ISM1 EPHX2 TBC1D4 ADTRP CFAP36 CTLA4 TCF7 CCR4 FAM241B PPP1R3F GOLGA7B DGKA SLC22A17 TSHZ2 CASP6 THEM4 IL2RA ANK3 CMTM8 NCOR2 TJP3 NEFL HPCAL4 PLEKHB1 CD6 RTKN2 ITM2A GPA33 AP3M2 IL7R ST8SIA1 PLSCR3 ALS2CL FHL1 LRIG1 ST6GALNAC1 VSIG1 TRAT1 ANKRD55 PKIA

Column: pone.0138726.s006.xlsx-Immune_molecular_modules-CD70_mod
Genes (80): NUP88 MAP4K1 OSBPL10 LRRC56 RNGTT ZNF821 GNB5 QRSL1 SYBU NXPH4 DYNC2I2 COBLL1 PYCR3 TOP6BL GEN1 CD70 CCDC106 BCAS4 CPNE5 SEL1L3 ITM2C PDLIM1 EZR PKIG SNX25 EML6 HLA-DOB GPM6A PARM1 GATM COL4A3 IL7 TCF3 COCH VEGFB FBXO10 BLNK IGLL5 JAM3 CD79A LY9 EHD3 BHLHE41 KCNN4 VPREB3 SPIB SHMT2 AIDA PLEKHG7 CD79B KLK1 POU2AF1 TPD52 NOC3L FCMR P2RX5 SMARCB1 BACE2 PARP3 TEX9 SMAGP WNT16 BTNL9 NIPSNAP3B SLC35F2 PWP1 CHAD TNFRSF13B CD80 BANK1 TMEM156 RASSF6 TAS1R3 SYNPO PAOX FCRLA ZBTB32 COL4A4 PNOC PPP1R14A

Column: pone.0138726.s006.xlsx-Immune_molecular_modules-CECR1_mod
Genes (99): SLC37A2 LILRB4 ANO6 ITSN1 SLC43A3 ADAM15 CD36 PLA2G7 MYOF IL17RC SLC7A7 SRC FCN1 UGGT2 TSPAN4 EPHB2 AIFM3 BLVRA MAN2B1 RAB34 ATF3 MPEG1 CARD9 NHSL1 ARHGAP31 TGFBI NEURL1 PLBD2 OAF ARHGEF10L TTYH3 ZNF385A ADPRH RIN1 MS4A7 FUCA2 SLC66A3 KCNMB1 TTYH2 FGD6 FXYD6 EPB41L3 NHSL3 VTI1B TPP1 RUSC2 ALDH1A1 PLXNB2 CLCN5 PLD3 RPS6KA4 CSF1R MTMR11 STAC3 CYBB AGPAT3 CES1 CD300C SRD5A1 CPNE8 ADA2 CYFIP1 ADAP2 CD68 INSR ANXA2 IQSEC2 KCTD15 PEA15 STARD8 NAGA CD86 MITF TNFSF13 TPMT FUT4 AP1S2 CCDC88A MRAS DLG4 NID1 CPVL RNH1 SCARB2 CTIF ATF5 CD300E NIPSNAP3A LRP1 RRAS CAMK1 CPED1 LILRB1 UBXN11 CNTLN NIBAN2 SNX30 NIPSNAP2 DAGLA

Column: pone.0138726.s006.xlsx-Immune_molecular_modules-CKLF_mod
Genes (100): FRAT2 ARPC5 P2RY13 OSTF1 RGS14 LYRM1 ABTB1 AQP9 GNB2 GMFG RPS6KA1 YIPF1 NRBF2 JPT1 VAV1 UBAP1 FLOT1 PIP4P2 CKLF S100A11 CORO1A RTN3 LILRA2 ANXA11 RNF149 PRR13 TSC22D4 TALDO1 MBOAT7 CD53 NCF2 TMEM120A CNN2 PHC2 CSF3R CMTM2 RAB3D DNTTIP1 MAPK3 JAML MXD3 GCA SLC19A1 RASGRP4 IL10RB CCDC17 HSD17B11 SLCO3A1 HSPA1A HCLS1 RGS19 CAPZA2 GABARAPL2 UBE2R2 NCF4 HCK PDLIM7 LRRC25 VASP MSRB1 MTHFS CD58 PFKFB4 SDCBP CEACAM3 FPR1 NINJ2 DHRS7 GPSM3 CXCR1 APBB1IP NPL COP1 DGAT2 CAP1 CCPG1 LAT2 YIPF3 RAC2 STX10 RALB HTATIP2 RAB2A ZMAT2 TXN GMPR2 TNFRSF1A FCGR2A FRAT1 RTF2 TAF12 TSEN34 THOC5 LPAR2 SDF2 ANP32A LY96 APOBR WAS CHMP2A

Column: pone.0138726.s006.xlsx-Immune_molecular_modules-CLCF1_mod
Genes (95): DMXL1 ZNF34 SIMC1 PAOX SCRN1 USP12 CXXC5 RRAGB SREBF2 CLCF1 CAMK2D ASB14 SPRING1 SLC37A1 SLC2A1 SQLE FKRP HYCC1 CNNM4 MTSS1 TELO2 FAM3C SLC4A8 SNX5 INO80 ARMH3 CLCN6 CACFD1 MEGF8 DMAC2L WDR11 SLC25A32 MCM5 DLGAP3 ACSS1 FAAP100 RRAS2 GNA12 MT-CO1 IQCB1 CD74 KDM2B LRCH1 TRA2B C8orf82 CREB3L4 C11orf24 DEXI HLA-DMA PRKD3 SLC17A9 RABEP2 ZDHHC14 DEPDC5 PTMA GGA2 ZMIZ2 ZNF532 ATPAF2 SLC50A1 DNAJC10 UCKL1 DCAF13 POMT2 NIPAL2 RHBDD1 SPMIP4 DUSP28 MTHFR CHD9 CCDC6 CDYL FOXP4 MTPAP SMAD3 KDM4C RFX5 CHD1L ZNF92 IRF8 TRAK1 MIOS GATAD1 DNMBP HLA-DPB1 KBTBD8 ZFTA GNE TRIO FAABTP APPL1 CEBPG IL12A ACSF2 HLA-DMB

Column: pone.0138726.s006.xlsx-Immune_molecular_modules-CLEC11A_mod
Genes (99): DHRS4L2 SLC27A1 MTCH2 NEURL1 AIFM3 POLR2L XXYLT1 DENND6B NAA20 AP2S1 DLG4 TXN2 COX5A UQCRC1 CLEC11A GNPTG KDELR1 AGAP3 SAT2 TXNRD2 ASRGL1 ASGR1 TMEM205 ANXA1 CD33 SNF8 IQSEC2 EIF4A1 RTL8C RIN1 PEDS1 GSTP1 CD300C RNH1 CARD9 SLC43A3 HIGD2A NAGA CTSB ADAM15 ZNF385A FUCA2 ZNF511 COMT OAF EIF4EBP1 CAPNS1 MYDGF ARHGEF10L PLD3 ETHE1 MGST1 PEPD YIF1B PSMA1 S100A10 CPVL COMMD9 DHRS4 FAH EMC10 MRAS HNMT ATP5F1B FNDC10 IL17RC GAS2L1 TGFBI RPS6KA4 CST3 ATP1B3 G6PC3 ENG NIBAN2 FAM50A MARVELD1 LRMDA FXYD6 ATP5F1C ANXA2 TSPAN4 ZDHHC1 SPTSSA RRAS PSMB2 POLE4 UBXN11 RAB34 MIER2 CRTAP CRYL1 FBP1 IDH3G LGALS1 ADISSP PDIA5 SPAG7 CAMK1 FCN1

Column: pone.0138726.s006.xlsx-Immune_molecular_modules-CMTM1_mod
Genes (97): MGAM TLR1 SEPHS2 NLRP12 RNF24 MYH9 TLN1 ZFYVE16 PIK3CG LPCAT2 ACSL1 MTMR3 E2F3 NIN RIPOR2 HYCC2 PLXNC1 ROCK1 ALPK1 USP9X ZBTB34 SLC25A44 SOS2 PCNX1 IRAG1 MANSC1 STAM2 BOD1L1 UBXN2B ABHD12B STXBP5 NBR1 GIT2 ADGRE2 WDFY3 SP1 SRPK1 CMTM1 ITGAX IL17RA RALGAPA2 VNN2 USP32 DYSF VPS8 ACAP2 IFNAR1 PPP1R12A MAP3K2 MCTP2 CRISPLD2 CAB39 LRRC4 STEAP4 ARFGEF1 RAB33B PJA2 IQGAP1 IFNAR2 NBEAL2 TECPR2 BCL6 TLR6 TLR8 PHF20L1 KIDINS220 TGFA LIN7A SVIL SLMAP RB1CC1 DICER1 CREB5 LBR MAML1 APAF1 STAT5B PPP1R3D ZNF281 KDM3B SLC40A1 KIF1B C1RL STAT3 SORL1 BMX RASSF2 PNPLA1 GMIP SULT1B1 PPP1R3B CFLAR NUMB APBB1IP NATD1 NABP1 NIBAN1

Column: pone.0138726.s006.xlsx-Immune_molecular_modules-CMTM2_mod
Genes (98): JPT1 GMFG PISD CCPG1 NARF PIP4P2 NRBF2 CNN2 LITAF SLC19A1 FKBPL ROPN1L VMP1 ICAM3 MXD3 UBE2B WAS DNTTIP1 PHC2 RGS14 ANAPC13 MPZL3 R3HDM4 OAZ2 SDF2 UBE2R2 ZDHHC18 TNFRSF1A GNB2 TSC22D4 RGL2 MAPK3 LPAR2 FRAT2 S100A11 DAPK2 DEDD2 IKBIP DGAT2 CEACAM3 TAF12 GPSM3 COP1 CHMP2A RTN2 TSEN34 OSTF1 LXN XKR8 FPR1 HSPA1A MSRB1 CDA MTHFS ANP32A ARHGAP9 PDLIM7 GCA QPCT H2AZ1 DHRS7 CKLF GABARAPL2 ALOX5AP YPEL3 MBOAT7 NCF4 THOC5 YIPF3 TZMP1 RAB3D TPRG1L LAMTOR4 HSD17B11 LSMEM1 CMTM2 RTF2 OSBPL2 CDC123 CANT1 ANXA11 ZMAT2 TXN VASP PRR13 ABTB1 TALDO1 JAML FRAT1 FGD3 EGLN2 CCNDBP1 SDCBP HSDL2 LY96 RASSF3 CXCR1 FAM174A

Column: pone.0138726.s006.xlsx-Immune_molecular_modules-CMTM3_mod
Genes (100): SLC43A3 CACNA2D3 LRMDA CMTM3 ATP6AP2 PDXK GET3 HEBP1 SERP1 GAPDH SNF8 PLD3 COPS7A HK1 SEC13 CD300C ENO1 TPI1 UQCRC2 ANAPC11 S100A4 EIF4E2 PLCB3 CCT5 ADAM15 LGALS1 CAPNS1 ATP5MJ PSAP FAM50A KDELR1 MGST2 ADAP1 ETHE1 GAS2L1 SLC35F6 SUMF1 ABHD8 CD33 SSR1 GSTP1 GRN AP2M1 FCN1 AP2S1 AGAP3 RPL26L1 POLR2E ATP5PF GSTO1 HEXB RCAN1 SLC49A3 ATP5PB ATP5MF RTL8C SH3BP1 TMEM219 UQCRC1 HMG20B REEP4 CST3 TNFSF12 PIGS FBP1 NANS CSTB TMEM179B JOSD2 P4HB CLTA TMED9 STMP1 DUSP23 YIF1B PSMD8 ASGR1 BRK1 KDELR2 CD151 AOAH SLC25A11 MYCL PSMD9 PSMA7 TK2 LRP3 SEC11A ANXA2 SMCO4 FAH GALE MS4A6A TIMM8B ASRGL1 HDGF COX8A CTSB CATSPER1 LAMTOR2

Column: pone.0138726.s006.xlsx-Immune_molecular_modules-CMTM4_mod
Genes (99): TMEM144 SGMS2 ANKRD50 PLA2G7 SGK3 VENTX VIM AIFM3 SMARCD3 KCNK6 HAAO RTN1 MS4A6A ARHGEF10L ALDH1A1 HNMT TM9SF4 CPM TPP1 TGFBI CNTLN MITF INPPL1 DLG4 FCN1 COQ2 MAN2B1 ZDHHC7 IL17RC PLCD3 NOL3 PHAF1 ITFG1 RUSC2 LDLRAD3 RHOU INSR ALDH2 ALDH3B1 TMEM150B ZNF697 ERMAP UBXN11 RNF217 PVR FXYD6 IQSEC2 NAGA CPVL TMTC2 CD68 ZC3H12C SLITRK4 SH3BGRL CPNE8 KCTD12 CCDC149 CMTM4 CREG1 SUMF1 AP1S2 ADAM15 FAAH FUT4 CTSB CRTAP MRAS DUSP3 CD33 ASRGL1 ARSD ANXA1 ZNF385A PLCB3 OAF TNFSF13 MFSD1 APP HOMER3 LOXL3 ROGDI APLP2 S100Z SLC7A7 PELI3 ASGR1 MGST2 GLB1 ZNF503 LRP3 MARVELD1 SLC2A9 SNX21 CARD9 SCPEP1 MGST1 HEXB LRMDA NKIRAS2

Column: pone.0138726.s006.xlsx-Immune_molecular_modules-CMTM5_mod
Genes (99): TREML1 PGRMC1 SPOCD1 UBXN6 ACRBP SLC38A5 SMIM24 HAGH UBA52 MIMS2 TSPAN9 CXCL5 OST4 GNAZ UBB GYPC CLU XK ITGB5 UBL4A PEAR1 MFSD2B MPIG6B GMPR DMTN ENKUR PTGS1 HBM TUBB1 CTDSPL MLYCD CMTM5 AQP10 FAXDC2 H3C10 IGIP FKBP8 HBQ1 PDZK1IP1 PF4 SMIM5 HEMGN VWCE ITGA2B GNG11 KLF1 IFIT1B MYL4 MYLK MAP3K7CL PTCRA GUCY1B1 GFUS TAL1 SH3BGRL2 GFI1B NPRL3 GATA1 MFAP3L OSBP2 HMGCL SMOX AKAP19 RUNDC3A BEND2 TNFSF4 RUFY1 CLDN5 PBX1 NRGN ABLIM3 TMCC2 TMEM102 FSTL1 METTL13 PF4V1 SPARC ESAM HBA2 TTC7B LTBP1 AHSP SLC25A39 TMEM40 ITGB3 GP9 PCSK6 ZSWIM3 CTTN H2BC11 NT5M CAVIN2 MYL9 SIGLEC8 ELOVL7 PRKAR2B PPBP GLRX5 EGFL7

Column: pone.0138726.s006.xlsx-Immune_molecular_modules-CMTM6_mod
Genes (99): C5AR1 TPD52L2 HSD17B11 STK38L RBM47 F11R TM9SF2 RCOR1 IL13RA1 TAX1BP1 RAB5C RAB11A PITPNA CTBS TMBIM6 CRK CACUL1 SNX10 CYB5R4 PPP3R1 CMTM6 KIF13A IGSF6 PRKAR1A GMPR2 CAPZA2 NPTN BEST1 GLT1D1 HCK ACTR3 RTF2 GDE1 TMEM167B GNB1 PAK1 GNAI2 RAB2A CAP1 RTN3 CDC50A ZMPSTE24 VSIR CHMP3 DENND10 LILRA2 CDC42 CPQ LYN ATG3 LASP1 DAZAP2 UBE2W ZFAND3 NUMB LCP1 RASSF2 PAK2 CHST15 RP2 HNRNPH2 ATOSB UBE2R2 TXNRD1 GRB2 PICALM TMEM127 RAB31 RAB7A SUSD6 RAP1A PILRA LRRC25 ZBTB7B RRAGD TFE3 RASGRP4 SDCBP CPPED1 VASP ATP6V1A PCBP1 SLCO3A1 OAZ2 SERINC3 OSTF1 VDR BID LAMP2 LPCAT2 RBPJ LAMTOR3 LSP1 SLC43A2 TMEM50A PTAFR SNAP23 RIT1 NCF2

Column: pone.0138726.s006.xlsx-Immune_molecular_modules-CMTM7_mod
Genes (100): NANS MGST2 CUEDC2 TMEM14C NDUFB5 NDUFB10 COX7A2L AP2S1 YIF1B LRP3 ATP5MG RRAS ATP5PB NRM ENO1 CTSA HOMER3 CSTB CLTA CTSZ TMEM219 SLC7A7 BRK1 SMARCD3 S100A10 CTSB CMTM7 LRMDA SMCO4 STAC3 STMP1 LSM6 GRN ATP6V1F ASGR1 UQCRC2 FBP1 ZNF524 PFDN5 ATP5MF HADHA VPS25 YWHAE VIM TBC1D2 HAAO MGST1 ADISSP ROGDI SCPEP1 ANAPC15 MAN2B1 TMEM205 SPINT2 ATP5PD POLE4 SERP1 RPL26L1 POLDIP2 UBAC1 CORO1B HMOX1 IGBP1 PGLS ALDH3B1 EIF4EBP1 GAPDH ABHD8 PKM MS4A6A GLB1 LAMTOR2 SEC11A FOLR2 SNF8 BTF3L4 KDELR1 ALDH2 PELI3 CST3 GPX4 NICOL1 ATP5F1C CD33 CD1D RAB34 TIMMDC1 ATP5MJ UQCRC1 EIF4E2 CTSH ADI1 KCNQ1 S100Z CAPG ATP5PF PNKD PSMB7 RNASE6 MRPL23

Column: pone.0138726.s006.xlsx-Immune_molecular_modules-CMTM8_mod
Genes (83): TCF7 FAM171A1 HKDC1 FHIT TESPA1 LDHB WNT7A CCR4 CASP6 SUSD3 EDAR LRIG1 NCOR2 THEM4 FBLN7 ALS2CL INPP4B TRABD2A LEPROTL1 FAAH2 FHL1 SIRPG FAM241B GPA33 HABP4 SLC22A17 CTLA4 ACSL6 NOSIP MAN1C1 PLSCR3 FOXP3 CD6 RCAN3 FAM184A MAL FBXL16 TCEA3 AP3M2 ISM1 HAPLN3 STMN3 BAG3 TJP3 TSPAN18 DGKA TBC1D4 CD40LG SLC22A23 NOS3 TLE2 CFAP36 ADTRP ADAMTSL5 ICOS CD5 AQP3 BNIP3 IL7R CAMK4 TRAT1 CD28 TRADD LEF1 PLEKHB1 CMTM8 CACNA1I ANKRD55 BCL11B TSHZ2 UBASH3A FLT3LG EPHX2 NEFL ST6GALNAC1 VSIG1 TNFRSF25 ITM2A RETREG1 CDR2 PLCL1 SUSD4 ST8SIA1

Column: pone.0138726.s006.xlsx-Immune_molecular_modules-CSF1_mod
Genes (99): MXD1 SPAG9 LPIN2 UBR2 GBP2 RNF24 USP32 TET2 NCOA1 DOCK5 ARHGAP26 FMNL1 AKIRIN1 NEDD9 RAB11FIP1 RNF31 PLEKHM1 CFLAR USP15 TLE4 NHSL2 FOXO3 SCYL2 UBN1 RASSF5 WIPF1 ARID3B OGFRL1 PREX1 SEMA4D WIPF2 ELL ITPK1 TUT7 AP5B1 CACUL1 PJA2 TOX4 PICALM RESF1 PRMT2IP MKLN1 CEP63 CSF1 DENND5A NDE1 MAP3K5 BTN2A1 DENND3 BIN3 ACTN1 CELF2 LRRK2 FYB1 BAZ1A C3orf62 BACH1 LCP2 LMTK2 FRY TMEM154 WWP2 HLA-E CSF2RB STAT3 RNF19B TLE3 MEFV GAB2 LRRFIP1 NUP50 ADCY4 ZDHHC5 WDR26 PIK3R5 IFNAR2 C6orf62 USP4 NLGN3 RC3H1 RRAGD ARHGAP30 HLA-C ST8SIA4 MNDA BIRC2 SLC6A6 SYNJ1 RAF1 FBXL5 FNDC3B TNRC18 RFFL PPL FAM120AOS NOTCH1 PKN2 DOCK8 MIER1

Column: pone.0138726.s006.xlsx-Immune_molecular_modules-CTSG_mod
Genes (94): SIRT6 MYL6 GDPD3 C10orf105 GPX3 COL17A1 GMFG PSENEN TAF10 PRTN3 BPI BRMS1 NINJ2 CEACAM6 NUP214 RFXANK ARPC4 ZDHHC12 AGER ELANE PYCARD MEF2B NOP10 S100A11 DEFA4 CEBPE HEXIM2 UBL5 DEFA3 BORCS8 CHI3L1 BCAP31 AZU1 NDUFB1 TXNDC17 DOK1 SNAI3 C11orf68 LILRB5 ARMC7 CORO1A UBE2J2 MPO OLFM4 LSM10 HPCAL1 BAD ORM2 MSRB2 PGLYRP1 SOWAHD TRAPPC5 CCDC17 CAMP ZMAT5 AURKAIP1 RNF122 CHIT1 TWF2 CLDN9 STX10 PAM16 PRRT4 ABCA13 MAP2K2 MYBPH TCN1 OAZ1 FOLR3 LTF CTSG PSMD4 CDC26 CEACAM8 PRDX5 LST1 RNASE3 SSU72 ARF5 SLC67A1 S1PR4 PADI4 RHOG TMEM91 CRISP3 KIAA2013 PSMB3 EPOR LAMTOR4 RGS19 ORM1 S100A9 MYL12B ATP6V0E1

Column: pone.0138726.s006.xlsx-Immune_molecular_modules-CXCL1_mod
Genes (97): HCAR3 H3-3B CXCL8 XKR8 ATP6V0B CHMP3 ANP32A RTF2 H2AC18 DNAJB9 IFRD1 AMPD2 FAM174A PIGB TUBA1A TNNI2 SAT1 BCL3 ATXN7L3 GNAI3 H2BC21 TMUB2 RARA SUSD6 ZDHHC18 SEMA3B CHST11 TAF7 NFE2L2 MAP1LC3A NAMPT CEBPB HEXIM1 MIDN H2AC20 PNRC1 DEDD2 ABHD5 TMCC1 RGS2 LAMTOR3 GLUL ASPRV1 DUSP1 REM2 CFAP92 COQ10B UBE2B KCMF1 SRGN RBM23 SDCBP KY TLE3 TOX4 CFAP45 UBE2R2 CDKN2D HNRNPH2 TAGLN2 CPQ ELL G0S2 RAB21 CXCL1 FOXO3 LITAF BCL2A1 RAB5A CACUL1 OAZ2 BTG2 SFN PBX2 CYRIB ING2 C5AR1 KCNK7 TFE3 TREM1 GNG10 CYTIP UBE2D3 UBE2M PAIP2 ERF RAP1A CXCL6 RNF149 FBRS FAM53C MLF2 CPPED1 SOD2 CCDC71L CASS4 CTBS

Column: pone.0138726.s006.xlsx-Immune_molecular_modules-CXCL10_mod
Genes (98): TCF7L2 SMCO4 C2 EPB41L3 SCO2 RUFY4 CLEC6A PSAP TMEM106A STAC3 CD300E SCARB2 NAAA TMX1 CYP4F22 SIGLEC1 TTYH3 NAGA LGALS2 RTCB SH3RF1 ANXA2 LGALS3BP TLR7 NIPSNAP3A NRROS SDC3 TMEM255A STARD8 RRAS EPHB2 SLC9A9 TCN2 SLC29A1 PRLR ATF5 NPC2 ATOX1 BLVRA CUL1 RTL5 RGL1 CD86 FPR3 NID1 NHSL1 KCNMB1 NUP93 PSMA4 NEXN MTHFD2 SLC43A3 VAMP5 RIN2 CBR1 TGM2 GPBAR1 BATF3 WARS1 GCH1 ADPRH PSME2 MYOF CLEC4F PLAGL2 CDKN1C CNDP2 SLC1A5 SAMD4A CYBB RBBP8 SCIMP PLXNB2 PIWIL4 TPMT LILRB4 CDK18 MTMR11 UBE2Z AGPAT3 WDR41 SRC IL15RA NFE2L3 RAB39A ST3GAL5 PEA15 MSR1 DPYSL2 UBE2E1 IL15 NUP62 ADA2 P2RY2 ADAP2 MS4A7 CXCL10 NEURL1

Column: pone.0138726.s006.xlsx-Immune_molecular_modules-CXCL16_mod
Genes (100): MAPKAPK2 NINJ1 ARPC3 NFE2L2 NCSTN TNFRSF1B MYD88 LAPTM5 ETS2 COTL1 PTPRE RAB1A VSIR RAB31 TUBA1A TREM1 ARF1 ZNF787 MARCKS PGK1 CHSY1 ATP6V0B PLEK SRA1 RRP12 GNAI3 RELB LACTB CKAP4 MAP1LC3B VDR RILPL2 NOP10 ICAM1 ARL8A AP3S1 STX11 NFIL3 TIMP2 ASAH1 SPATA2L FTH1 BID C5AR1 LILRB2 CHMP4B RHOA THEMIS2 TPM4 CCDC9 BCL2A1 BCL3 SLC15A3 CHMP2B CXCL16 UBE2D3 PLAUR RAB5C TPM3 GNB1 PRELID1 TMEM127 SH3GL1 ARF4 RNF144B CNBP BRI3 IFNGR1 GLUL OS9 SUPT4H1 TNNI2 GNAI2 TPD52L2 SERPINA1 NAMPT VAMP3 PLIN3 ZMYND15 JDP2 PITPNA DEDD LCP1 RNASEK RIT1 CDC42 ARRB2 CWC25 BNIP2 SRGN SPI1 CLIC1 ATXN7L3 TYROBP DAZAP2 PCBP1 FGR GNG5 CD55 CARD19

Column: pone.0138726.s006.xlsx-Immune_molecular_modules-CXCL2_mod
Genes (99): TOMM40L F3 LILRB4 NIBAN2 LRRC59 RAP2B HMGB3 SERPINB8 AHR TICAM1 FXYD6 EMP1 FUCA2 MAFB RUSC2 GAS2L3 VCAN FOSL1 EHD4 CXCL2 IL1B IQSEC2 PTX3 RNH1 TMED5 SLC3A2 CDKN1A CPVL EGR2 CXCL3 TMEM167A PLEKHG2 S1PR3 IRF2BP2 VIM DDX21 ID2 CREG1 EREG PLBD2 FBP1 MAFG SOWAHC MN1 MITF INSR BTBD19 OTUD1 SPHK1 UBXN11 LGALS3 CES1 TTYH3 CD300E MRAS ADAP2 TUBB6 CD68 SOCS6 ZNF385A ASGR2 NRROS S100A10 MMP19 PPIF ATF3 CCRL2 KLF10 THAP2 PHLDA1 STAB1 PNP RRAD PLCD3 ATF4 SDC4 ALDH2 CPNE8 MAPK6 MFSD2A FAM20C HBEGF NRIP3 TRMT6 LDLRAD3 DUSP6 DIPK2A TUBA1C EAF1 SGK1 PLIN2 NLRP3 P2RX4 CD36 CCDC88A PHLDA2 TGFBI RAB34 NAAA

Column: pone.0138726.s006.xlsx-Immune_molecular_modules-CXCL3_mod
Genes (99): PLIN2 HTRA1 MSR1 CD36 GLMP NAB2 FZD5 MAFB HBEGF LIPA CYFIP1 TMED5 RHOU PHLDA1 ADAM9 CREG1 MAFG MFSD2A NCEH1 SPRY2 DIPK2A RAP2B EHD4 CLEC5A NRROS MARCO SDC4 CD14 IL1B RGL1 NIBAN2 CXCL2 TPP1 F3 AHR PNKD RNF152 GNA15 SPHK1 NRIP3 RAB13 CCDC88A ADRA2B EAF1 PLBD2 TCN2 MYO7A FAM20C RRAD TRMT6 EGR2 STAB1 MMP19 TRPV4 HMOX1 TUBA1C SOWAHC FOSL1 FZD1 SDC3 ASGR2 SOCS6 NRARP SGK1 P2RX4 SERPINB8 GASK1B TUBB6 CXCL3 VIM VCAN ADAP2 TMEM167A PTX3 HMGB3 KLF10 ZNF503 CTSB CD68 EMP1 ARL8B DUSP6 MRAS CPVL ALDH2 CD300E PPIF MMP14 TMEM144 COL8A2 EREG LHFPL2 MN1 MAPK6 PTGFRN P2RY1 LRP1 GAS6 FBP1

Column: pone.0138726.s006.xlsx-Immune_molecular_modules-CXCL5_mod
Genes (99): ELOVL7 HAGH AKAP19 PTGS1 ACRBP PDZK1IP1 CTDSPL NT5M MPIG6B CXCL5 AQP10 CTTN UBXN6 GYPC CA2 MYLK GMPR GUCY1B1 HEMGN PTCRA SMIM24 ITGB5 LFNG OLFM2 PF4V1 ENKUR IFIT1B MFSD2B PTGDR2 PPBP CLDN5 UBL4A PGRMC1 H3C10 ITGB3 ESAM BEND2 NRGN ITGA2B METTL13 MIMS2 KLF1 VWCE SPOCD1 TNFSF4 TMEM40 TNS1 SIGLEC8 RUNDC3A UBB PF4 PCSK6 MFAP3L GP9 GATA1 MLYCD PEAR1 HBQ1 TUBB1 XK PLEK2 TTC7B DCAF12 FSTL1 PDE5A ZSWIM3 TSPAN9 ALOX15 OSBP2 PRKAR2B PBX1 GIMAP7 TXNDC15 GFI1B GNAZ TAL1 CAVIN2 GNG11 TSPAN5 STRADB MEIS1 IGIP SH3BGRL2 MAP1A TREML1 SLC25A39 MYL9 ABLIM3 FAXDC2 ASCC2 RUFY1 SPARC DMTN MYL4 CMTM5 SMIM5 RHOBTB1 LTBP1 MAP3K7CL
